Gene lists read by software from the paper's tables and supplementary files (Rummagene). Names were converted to human gene symbols, whatever the organism studied; row order is not kept.

Genes (4): CCL2, PTGS2, MT-CO2, IL6
Column: pone.0081252.nxml--Unnamed_0

Paper: PMC3834320
